Paper: PMC8044152 (part 2 of 2)
Source: Rummagene, which extracts columns of genes from supplementary tables. Genes are given as human symbols even where the study used another organism, and not in the table's order.

Column: 41467_2021_21843_MOESM3_ESM.xlsx-Supplementary_Data_2-List_of_target_-_indication_pairs_with_clinical_trial_results
Caption: Dataset 2
Genes (2193): A2M AADAT AAK1 AAMP ABCA1 ABCA4 ABCB1 ABCB4 ABCC1 ABCC4 ABCC8 ABCC9 ABCD1 ABCG2 ABCG4 ABCG5 ABCG8 ABL1 ACACA ACACB ACAN ACE ACE2 ACHE ACKR3 ACLY ACP3 ACR ACSS2 ACVR1 ACVR2A ACVR2B ACVRL1 ADA ADAM10 ADAM15 ADAM17 ADAM33 ADAM8 ADAM9 ADAMTS1 ADAMTS13 ADAMTS4 ADAMTS5 ADAMTS8 ADCY5 ADCY6 ADCYAP1 ADCYAP1R1 ADGRE5 ADH5 ADIPOQ ADK ADM ADNP ADORA1 ADORA2A ADORA2B ADORA3 ADRA1A ADRA1B ADRA1D ADRA2A ADRA2B ADRA2C ADRB1 ADRB2 ADRB3 AFP AGPAT2 AGRN AGRP AGT AGTR1 AGTR2 AGXT AHCY AHR AIFM1 AIMP2 AKR1B1 AKR1C3 AKT1 AKT2 AKT3 ALAS1 ALB ALCAM ALDH1A1 ALDH2 ALK ALKBH3 ALOX12 ALOX15 ALOX5 ALOX5AP ALPL ALPP AMD1 AMHR2 AMOT AMPD1 AMY2A ANG ANGPT1 ANGPT2 ANGPTL3 ANGPTL4 ANPEP ANTXR1 ANXA1 ANXA5 AOC3 APCS APEX1 APH1A APLN APOA1 APOA2 APOA4 APOB APOBEC3B APOBEC3G APOBEC4 APOC3 APOE APOF APP AQP1 AQP2 AR AREG ARF6 ARG1 ARG2 ARNT ARSA ARSB ASAH1 ASGR1 ASIC1 ASIC3 ASL ASPH ASS1 ATAD2 ATF4 ATF5 ATIC ATM ATOH1 ATP1A1 ATP2A2 ATP4A ATP5F1D ATP5F1E ATP6AP2 ATP7B ATR ATXN2 AURKA AURKB AURKC AVP AVPR1A AVPR1B AVPR2 AXL B2M B4GALT2 BACE1 BACE2 BACH1 BAG3 BAK1 BAX BBOX1 BCAP31 BCAT1 BCAT2 BCHE BCKDK BCL2 BCL2L1 BCL3 BCL6 BCL9 BCR BDKRB1 BDKRB2 BEST1 BGLAP BGN BIRC2 BIRC3 BIRC5 BMI1 BMP1 BMP10 BMP2 BMP4 BMP6 BMP7 BMPR1A BMX BPI BRAF BRCA1 BRCA2 BRD1 BRD3 BRD4 BRDT BRINP1 BRPF1 BRS3 BSCL2 BSG BST1 BST2 BTK BTLA BUB1 C1S C3 C3AR1 C5 C5AR1 C6 C9 C9orf72 CA12 CA2 CA9 CACNA1A CACNA1B CACNA1C CACNA1D CACNA1E CACNA1G CACNA1H CACNA2D1 CACNA2D2 CACNB3 CACNG8 CAD CALCA CALCR CALCRL CALM1 CALR CAPN1 CAPN2 CAPRIN1 CARD16 CASP1 CASP2 CASP3 CASP6 CASP8 CASP9 CASQ2 CASR CAT CBL CBLB CBS CCK CCKAR CCKBR CCL11 CCL14 CCL16 CCL17 CCL19 CCL2 CCL20 CCL21 CCL22 CCL23 CCL24 CCL3 CCL4 CCL5 CCN1 CCN2 CCN4 CCNA2 CCNB1 CCND1 CCNE1 CCNE2 CCNG1 CCR1 CCR10 CCR2 CCR3 CCR4 CCR5 CCR6 CCR7 CCR8 CCR9 CD14 CD151 CD160 CD163 CD19 CD1D CD2 CD200 CD200R1 CD209 CD22 CD24 CD248 CD27 CD274 CD276 CD28 CD300LB CD300LF CD300LG CD320 CD33 CD34 CD36 CD37 CD38 CD3E CD4 CD40 CD40LG CD44 CD46 CD47 CD48 CD5 CD52 CD55 CD58 CD59 CD6 CD63 CD7 CD70 CD72 CD74 CD79B CD80 CD81 CD83 CD86 CD8A CD9 CD99 CDA CDC25A CDC25B CDC25C CDC7 CDCP1 CDH1 CDH11 CDH2 CDH3 CDH5 CDH6 CDK1 CDK12 CDK13 CDK19 CDK2 CDK4 CDK5 CDK6 CDK7 CDK8 CDK9 CDKN1A CDKN1B CDKN2A CDKN2B CDKN2C CDNF CEACAM1 CEACAM5 CEACAM6 CEBPA CEBPB CEL CELA1 CELA3B CENPE CEP290 CERK CERT1 CES2 CETP CFD CFH CFLAR CFTR CGB3 CHAT CHD7 CHDH CHEK1 CHEK2 CHIA CHKA CHM CHRM1 CHRM2 CHRM3 CHRM4 CHRNA3 CHRNA4 CHRNA6 CHRNA7 CHRNB2 CHRNB4 CIB1 CIITA CLCA1 CLCN2 CLDN18 CLDN2 CLDN3 CLDN4 CLDN6 CLEC12A CLEC14A CLEC4C CLEC4M CLEC7A CLEC9A CLIP1 CLK2 CLU CMA1 CMKLR1 CNDP1 CNGA3 CNGB3 CNR1 CNR2 CNTFR COL18A1 COL1A1 COL2A1 COL3A1 COL4A1 COL4A3 COL4A5 COL5A1 COL7A1 COMT COPS5 COPZ1 COQ7 CPB2 CPS1 CPT1A CPT2 CR1 CRAT CRBN CREB1 CREBBP CRHBP CRHR1 CRHR2 CRIPTO CRP CSF1 CSF1R CSF2 CSF2RA CSF2RB CSF3 CSF3R CSNK1A1 CSNK1D CSNK1E CSNK1G1 CSNK1G2 CSNK1G3 CSNK2A1 CSPG4 CTAG1B CTF1 CTLA4 CTNNB1 CTPS1 CTSB CTSC CTSD CTSF CTSG CTSH CTSK CTSL CTSS CTSV CUBN CX3CL1 CXCL10 CXCL12 CXCL13 CXCL16 CXCL8 CXCL9 CXCR1 CXCR2 CXCR3 CXCR4 CXCR5 CXCR6 CYBA CYBB CYP11B1 CYP11B2 CYP17A1 CYP19A1 CYP1A1 CYP1A2 CYP1B1 CYP24A1 CYP26A1 CYP27B1 CYP2A6 CYP2B6 CYP2C8 CYP2E1 CYP3A4 CYP46A1 CYP51A1 CYP7A1 CYP7B1 CYSLTR1 CYSLTR2 DAG1 DAO DBH DCC DCK DCLK1 DCLRE1C DCN DCPS DCT DDC DDIT4 DDR2 DDX5 DEAF1 DEFB1 DGAT1 DGAT2 DHFR DHODH DHPS DIABLO DICER1 DIO1 DIO3 DKK1 DKK2 DKK3 DLC1 DLG4 DLK1 DLL3 DLL4 DMD DMPK DNASE1 DNM2 DNMT1 DOT1L DPEP3 DPP4 DPP8 DPP9 DPY30 DPYD DPYSL2 DRD1 DRD2 DRD3 DRD4 DRD5 DSG1 DSG3 DUSP1 DUSP22 DUT DYRK1A DYRK1B DYRK3 DYSF E2F1 EAF2 EBI3 EBP ECE1 EDA EDIL3 EDN1 EDNRA EDNRB EED EEF1A1 EEF2 EEF2K EFNB2 EGF EGFL6 EGFL7 EGFR EGLN1 EGLN2 EGLN3 EGR1 EHMT1 EIF2AK2 EIF2AK3 EIF2S1 EIF4A3 EIF4E EIF4G1 EIF5A ELAC2 ELANE ELAVL1 ELN ELOVL6 ELP1 EMP2 EN2 ENAH ENG ENOX2 ENPEP ENPP1 ENPP2 ENPP3 ENTPD1 EP300 EPAS1 EPCAM EPHA1 EPHA2 EPHA3 EPHA4 EPHB4 EPHX2 EPO EPOR ERBB2 ERBB3 ERBB4 ERCC1 ERN1 ERVW-1 ESR1 ESR2 ESRRA ESRRB ESRRG EWSR1 EXOG EZH1 EZH2 F10 F11 F11R F12 F13A1 F2 F2R F2RL1 F2RL3 F3 F5 F7 F8 F9 FAAH FABP1 FABP4 FABP5 FADS1 FAH FANCC FAP FAS FASLG FASN FBP1 FBXO3 FCAR FCER2 FCGR1A FCGR2A FCGR2B FCGR3A FCGR3B FCGRT FCRL5 FDFT1 FFAR1 FFAR2 FFAR4 FGA FGB FGF1 FGF18 FGF2 FGF20 FGF21 FGF23 FGF4 FGF5 FGF8 FGFR1 FGFR2 FGFR3 FGFR4 FGFRL1 FGG FGL2 FGR FKBP1A FKBP4 FKBP8 FLI1 FLT1 FLT3 FLT3LG FLT4 FN1 FNTA FOLH1 FOLR1 FOXA1 FOXO1 FOXP3 FPR2 FRMD4A FSHR FST FSTL1 FURIN FXN FXYD5 FYN FZD7 G6PC1 G6PD GAA GAB1 GABRA1 GABRA2 GABRA3 GABRA4 GABRA5 GABRB2 GABRB3 GABRD GABRG2 GAD1 GAD2 GADD45A GADD45B GALC GALNS GALR1 GALR2 GALR3 GAPDH GARS1 GART GAS6 GAST GATA3 GBA1 GBP1 GCG GCGR GCH1 GCK GCKR GCNT1 GDF1 GDF15 GDF2 GDF5 GDNF GFRA1 GFRA3 GFRAL GH1 GHR GHRH GHRHR GHRL GHSR GIP GIPR GLA GLB1 GLG1 GLI1 GLI2 GLO1 GLP1R GLP2R GLS GLUD1 GMFB GNAQ GNE GNRH1 GNRHR GP1BA GP6 GPA33 GPAM GPBAR1 GPC1 GPC3 GPNMB GPR101 GPR119 GPR132 GPR139 GPR142 GPR146 GPR151 GPR153 GPR161 GPR17 GPR171 GPR174 GPR176 GPR183 GPR3 GPR35 GPR39 GPR4 GPR52 GPR55 GPR61 GPR82 GPR84 GPR88 GPX7 GRAP GRB2 GRIA1 GRIK1 GRIN1 GRIN2A GRIN2B GRIN2C GRIN2D GRK2 GRM1 GRM2 GRM3 GRM4 GRM5 GRM7 GRN GRP GRPR GSAP GSK3A GSK3B GSN GSTA1 GSTP1 GUCA2B GUCY2C GUSB GYS2 GZMB HAAO HAMP HAO1 HAO2 HARS1 HAS2 HASPIN HAVCR1 HAVCR2 HBB HBEGF HCAR2 HCAR3 HCK HCN1 HCN2 HCN3 HCN4 HCRTR1 HCRTR2 HDAC1 HDAC10 HDAC11 HDAC2 HDAC3 HDAC4 HDAC6 HDAC8 HDC HDGFL3 HEXA HEXB HGF HIF1A HJV HK2 HLCS HMBS HMGA1 HMGB1 HMGCR HMMR HMOX1 HNF4A HPD HPGD HPGDS HPN HPRT1 HPSE HR HRAS HRH1 HRH2 HRH3 HRH4 HSD11B1 HSD11B2 HSD17B1 HSD17B2 HSD17B3 HSD3B2 HSF1 HSP90AA1 HSP90B1 HSPA5 HSPA8 HSPB1 HSPB8 HSPD1 HSPE1 HSPG2 HTN3 HTR1A HTR1B HTR1D HTR1F HTR2A HTR2B HTR2C HTR3A HTR4 HTR5A HTR6 HTR7 HTT HYAL1 IAPP ICAM1 ICAM3 ICAM5 ICMT ICOS ICOSLG ID1 ID3 ID4 IDH1 IDH2 IDO1 IDS IDUA IFIH1 IFNA1 IFNA2 IFNAR1 IFNAR2 IFNB1 IFNG IFNGR1 IFNLR1 IFNW1 IGF1 IGF1R IGF2 IGF2R IGFBP2 IGFBP3 IGFBP5 IKBKB IKBKE IL10 IL10RA IL11RA IL12A IL12B IL12RB1 IL12RB2 IL13 IL13RA1 IL13RA2 IL15 IL15RA IL16 IL17A IL17C IL17F IL17RA IL17RB IL17RC IL18 IL18R1 IL1A IL1B IL1R1 IL1R2 IL1RAP IL1RN IL2 IL20 IL21 IL21R IL22RA1 IL23A IL23R IL24 IL25 IL27 IL2RA IL2RB IL2RG IL3 IL31 IL33 IL33R IL36R IL37 IL3RA IL4 IL4R IL5 IL5RA IL6 IL6R IL7 IL7R IL9 IL9R ILK IMPA1 IMPDH1 IMPDH2 INHBA INHBC INPP5D INS INSR IRAK1 IRAK4 IRF4 IRS1 IRS2 ITGA1 ITGA10 ITGA11 ITGA2 ITGA2B ITGA3 ITGA4 ITGA5 ITGA6 ITGA7 ITGA8 ITGA9 ITGAD ITGAE ITGAL ITGAM ITGAV ITGAX ITGB1 ITGB1BP2 ITGB2 ITGB3 ITGB4 ITGB5 ITGB6 ITGB7 ITK ITM2B JAG1 JAG2 JAK1 JAK2 JAK3 JUN JUND KARS1 KCNA1 KCNA2 KCNA3 KCNA5 KCND2 KCND3 KCNH2 KCNH3 KCNIP3 KCNJ1 KCNJ11 KCNJ13 KCNJ2 KCNJ3 KCNJ5 KCNJ8 KCNK18 KCNK2 KCNK9 KCNMA1 KCNMB1 KCNN2 KCNN3 KCNN4 KCNQ1 KCNQ2 KCNQ3 KCNQ4 KCNQ5 KDM1A KDM5A KDM5B KDM6B KDR KHK KIF11 KIR2DL1 KIR2DL3 KIR3DL2 KISS1R KIT KLB KLF4 KLF5 KLK1 KLK14 KLK2 KLK3 KLK5 KLK7 KLKB1 KLRB1 KLRC1 KLRK1 KMO KMT2A KNG1 KPNB1 KRAS KRT1 KRT10 KRT14 KRT19 KRT6A KRT8 KSR1 KYNU L1CAM LAG3 LAMB3 LAMC2 LAMP1 LANCL2 LAP3 LAT LATS1 LATS2 LCAT LCK LDHA LDLR LECT2 LEF1 LEP LEPR LGALS1 LGALS2 LGALS3 LGALS3BP LGALS9 LGR5 LGR6 LHCGR LIFR LILRA4 LILRB3 LILRB4 LIMK1 LIMK2 LINGO1 LIPA LIPE LIPF LNPEP LOX LOXL2 LOXL3 LOXL4 LPA LPAR1 LPAR2 LPAR3 LPAR5 LPL LRG1 LRP1 LRP2 LRP4 LRP5 LRP6 LRRC15 LRRC32 LRRK2 LSS LTA4H LTB4R LTBP4 LTBR LTC4S LTF LY6E LY75 LYN LYPD3 LYZ MADCAM1 MAF MAG MAGEA1 MAGEA3 MAGEA4 MALT1 MAN2B1 MANF MAOA MAOB MAP2 MAP2K1 MAP2K2 MAP2K3 MAP2K4 MAP2K5 MAP2K6 MAP2K7 MAP3K1 MAP3K11 MAP3K12 MAP3K19 MAP3K5 MAP3K7 MAP3K8 MAP4K4 MAPK1 MAPK10 MAPK11 MAPK14 MAPK3 MAPK7 MAPK8 MAPK8IP1 MAPK9 MAPKAPK2 MAPKAPK5 MAPT MARCKS MAS1 MASP1 MASP2 MAT2A MAX MBD2 MBL2 MBOAT4 MBP MC1R MC2R MC3R MC4R MC5R MCAM MCC MCHR1 MCL1 MCOLN1 MCU MDK MDM2 MDM4 MECOM MELK MELTF MEN1 MEOX2 MERTK MET METAP1 METAP2 MFGE8 MGLL MGMT MIA MIEN1 MIF MIOX MITF MKI67 MKNK1 MKNK2 MLANA MLNR MLYCD MME MMEL1 MMP1 MMP10 MMP11 MMP12 MMP13 MMP14 MMP2 MMP3 MMP7 MMP8 MMP9 MOGAT2 MOGS MOSPD2 MPL MPO MRC1 MRGPRD MRGPRE MRGPRX1 MS4A1 MSLN MST1R MSTN MTAP MTF1 MTM1 MTMR14 MTNR1A MTNR1B MTOR MTTP MTX3 MUC1 MUC16 MUSK MXD1 MYB MYC MYCN MYD88 MYLIP MYLK MYO7A NAGLU NAIP NAMPT NANS NCAM1 NCEH1 NCF1 NCOA3 NCOR2 NCR1 NCR3LG1 NECTIN1 NECTIN4 NEDD4 NEK3 NELL1 NFATC1 NFE2L2 NFKB1 NFKBIA NGF NGFR NGLY1 NISCH NKX3-1 NLE1 NLN NLRP3 NMBR NME1 NMUR1 NMUR2 NOD2 NOG NOP2 NOS1 NOS2 NOS3 NOTCH1 NOTCH2 NOTCH3 NOTUM NOX1 NOX4 NPC1L1 NPFFR2 NPHS1 NPM1 NPR1 NPR2 NPR3 NPRL2 NPSR1 NPY NPY1R NPY2R NPY4R NPY5R NQO1 NR1H2 NR1H3 NR1H4 NR2F6 NR3C1 NR3C2 NR4A1 NR4A2 NR5A1 NRAS NRG1 NRG2 NRIP1 NRP1 NRTN NSD2 NSUN2 NT5E NTHL1 NTN1 NTRK1 NTRK2 NTRK3 NTSR1 NUAK1 NUCLEOLIN NUDT1 NUP85 NXNL1 OAT OCM ODC1 OGA OGDH OGFR OLIG2 OLR1 OPRD1 OPRK1 OPRL1 OPRM1 OSM OSTN OTC OXTR P2RX2 P2RX3 P2RX4 P2RX7 P2RY1 P2RY12 P2RY13 P2RY14 P2RY2 P2RY6 P4HA1 P4HTM PABPN1 PADI4 PAGE4 PAH PAICS PAK1 PAK4 PAOX PARG PARK7 PARL PARP1 PARP2 PARP6 PASD1 PAX2 PAX4 PAX6 PBK PCDHGC3 PCK1 PCNA PCSK6 PCSK9 PDCD1 PDCD1LG2 PDE10A PDE11A PDE1A PDE2A PDE3A PDE4A PDE4B PDE4C PDE4D PDE5A PDE7A PDE7B PDE8B PDE9A PDGFA PDGFB PDGFD PDGFRA PDGFRB PDHA1 PDK1 PDPK1 PDX1 PDYN PECAM1 PELI1 PF4 PFKFB3 PGAP2 PGF PGR PGRMC1 PHB1 PHEX PI3 PI4KA PI4KB PIGR PIK3C3 PIK3CA PIK3CB PIK3CD PIK3CG PIKFYVE PIM1 PIM2 PIM3 PIN1 PINK1 PIP4K2A PIP4K2B PKD2 PKLR PKM PKN1 PKN3 PLA2G10 PLA2G1B PLA2G2A PLA2G4A PLA2G6 PLA2G7 PLAAT4 PLAC1 PLAT PLAU PLAUR PLEC PLG PLIN3 PLK1 PLK2 PLK3 PLK4 PLN PLOD1 PLXDC1 PMEL PNLIP PNMT PNP POLA1 POLB POLQ POM121 POMC PON1 PORCN POSTN PPAN PPARA PPARD PPARG PPARGC1B PPBP PPIA PPIB PPID PPM1D PPP1R15A PPP2CA PPP5C PPT1 PRAME PRCP PREP PRF1 PRG2 PRKAA1 PRKACA PRKAG3 PRKAR1A PRKCA PRKCB PRKCD PRKCE PRKCG PRKCH PRKCI PRKCQ PRKCZ PRKD1 PRKD2 PRKDC PRKG1 PRKN PRLHR PRLR PRMT1 PRMT5 PRMT6 PRNP PROC PROK1 PROK2 PROKR1 PROM1 PROS1 PRSS12 PRTN3 PSCA PSEN1 PSEN2 PSENEN PSIP1 PSMD10 PTAFR PTCH1 PTEN PTGDR PTGDR2 PTGDS PTGER1 PTGER2 PTGER3 PTGER4 PTGES PTGFR PTGIR PTGS1 PTGS2 PTH PTH1R PTHLH PTK2 PTK6 PTK7 PTMA PTN PTP4A3 PTPN1 PTPN11 PTPN6 PTPRC PTPRF PTPRG PTPRJ PTPRZ1 PVR PVRIG PYGL PYGO1 PYY QARS1 QPCT RAC1 RACK1 RAD51 RAF1 RALBP1 RAMP1 RAPGEF3 RAPGEF4 RARA RARB RARG RARRES2 RASSF1 RB1 RBBP9 RBP4 REG3A REL RELA RELN REN REST RET RGMA RHD RHOA RHOC RIGI RIPK1 RIPK2 RIPK3 RLBP1 RLN1 RNASE2 RNASE3 RNASEL RNPEP ROBO1 ROBO4 ROCK1 ROCK2 ROR1 RORA RORC ROS1 RPA1 RPE65 RPGRIP1 RPS10 RPS25 RPS6KA2 RPS6KA4 RPS6KA5 RPS6KB1 RRM1 RRM2 RS1 RSPO1 RSPO3 RTN4 RUNX2 RUNX3 RXFP1 RXFP2 RXRA RXRG RYK RYR1 RYR2 S100A10 S100A4 S100A7 S100A9 S100P S1PR1 S1PR2 S1PR3 S1PR4 S1PR5 SAG SARM1 SAT1 SCAP SCARB1 SCD SCGB1A1 SCGB2A2 SCN10A SCN1A SCN3A SCN5A SCN8A SCN9A SCNN1A SCTR SDC1 SELE SELENOS SELL SELP SELPLG SEMA3A SEMA3E SEMA4D SERPINA1 SERPINA4 SERPINB2 SERPINC1 SERPINE1 SERPINE2 SERPINF1 SERPINF2 SERPING1 SERPINH1 SF3B1 SFRP1 SFRP2 SGIP1 SGK1 SGMS1 SGPL1 SGSH SH3RF1 SHC1 SHH SHMT2 SI SIGLEC15 SIGLEC8 SIGMAR1 SIK2 SIM2 SIRPA SIRT1 SIRT2 SIRT6 SLAMF6 SLAMF7 SLC10A2 SLC11A2 SLC12A1 SLC12A2 SLC12A3 SLC12A5 SLC13A5 SLC16A1 SLC18A2 SLC19A1 SLC1A1 SLC1A2 SLC1A5 SLC22A12 SLC25A10 SLC25A4 SLC27A4 SLC28A2 SLC2A1 SLC2A4 SLC2A8 SLC2A9 SLC30A8 SLC34A2 SLC34A3 SLC40A1 SLC52A2 SLC5A1 SLC5A2 SLC5A5 SLC6A1 SLC6A11 SLC6A2 SLC6A3 SLC6A4 SLC6A5 SLC6A7 SLC6A9 SLC7A10 SLC7A11 SLC7A5 SLC8A1 SLC9A1 SLC9A3 SLITRK6 SLPI SLURP1 SMAD7 SMARCA2 SMN1 SMN2 SMO SMPD1 SMURF2 SMYD2 SMYD3 SNCA SND1 SNRNP70 SOAT1 SOCS1 SOCS2 SOCS3 SOCS5 SOCS6 SOCS7 SOD1 SOD3 SORD SORT1 SOS1 SOST SP1 SPG7 SPHK1 SPHK2 SPINK1 SPINK5 SPINT1 SPINT2 SPN SPON1 SPP1 SPR SQLE SQSTM1 SRC SRD5A1 SRD5A2 SREBF1 SREBF2 SRPK1 SRR SSTR1 SSTR2 SSTR3 SSTR4 SSTR5 ST13 ST14 STAB1 STAT1 STAT3 STAT4 STAT6 STEAP1 STEAP3 STING1 STK4 STMN1 STS SUCNR1 SULT1E1 SUMF1 SUMO1 SV2A SYK SYVN1 TAAR1 TACC3 TACR1 TACR2 TACR3 TACSTD2 TARDBP TBK1 TBXA2R TBXAS1 TCF4 TCIRG1 TCN2 TDO2 TDP1 TEAD1 TEK TENM1 TERF1 TERT TFF1 TFF3 TFPI TFRC TGFA TGFB1 TGFB2 TGFB3 TGFBR1 TGFBR2 TGFBR3 TGM2 TH THBD THBS1 THPO THRA THRB TIE1 TIGIT TIMP1 TIMP2 TIMP3 TIMP4 TKT TLR1 TLR2 TLR3 TLR4 TLR5 TLR6 TLR7 TLR8 TLR9 TM4SF1 TMEFF2 TMPRSS15 TMPRSS2 TMPRSS6 TMSB4X TNC TNFAIP6 TNFAIP8 TNFRSF10A TNFRSF10B TNFRSF11A TNFRSF11B TNFRSF12A TNFRSF13B TNFRSF13C TNFRSF14 TNFRSF17 TNFRSF18 TNFRSF1A TNFRSF21 TNFRSF25 TNFRSF4 TNFRSF8 TNFRSF9 TNFSF10 TNFSF11 TNFSF13 TNFSF13B TNFSF14 TNFSF15 TNFSF4 TNFSF8 TNIK TNK2 TNKS TNKS2 TNNC1 TNNI3K TNPO1 TOP1 TOP2A TOP2B TOR1A TP53 TPBG TPH1 TPM3 TPO TPP1 TPP2 TPSAB1 TRAF6 TRAP1 TREM1 TREM2 TRHR TRIB3 TRIM24 TRIM37 TRIM63 TRPA1 TRPC4 TRPC5 TRPC6 TRPM7 TRPM8 TRPV1 TRPV3 TRPV4 TRPV6 TSG101 TSHR TSLP TSPO TTBK1 TTK TTR TUB TUBB3 TULP1 TULP2 TUSC2 TXK TXN TXNIP TYK2 TYMP TYMS TYR TYRO3 TYRP1 UBA1 UBA3 UBA6 UBE3A UCHL1 UCHL5 UCN3 UCP2 UGCG UGT1A1 UHRF1 ULK1 UMPS UPK1A UPK1B UPK2 UPP1 USH2A USP14 USP15 USP19 USP21 USP28 USP30 USP33 USP34 USP47 USP7 USP8 USP9X UTRN UTS2R UVRAG VASH1 VAT1 VCAM1 VCP VDAC2 VDAC3 VDR VEGFA VEGFB VEGFC VEGFD VIM VIP VIPR1 VIPR2 VKORC1 VLDLR VSIG1 VSIR VTCN1 VTN VWF WAS WDR5 WEE1 WFDC1 WNT5A WRN WT1 WWTR1 XAF1 XCL1 XDH XIAP XPA XPO1 YAP1 YBX1 YES1 YME1L1 YWHAG YWHAH ZAP70 ZBTB17 ZNF143 ZP3 ZYX

Column: 41467_2021_21843_MOESM3_ESM.xlsx-Supplementary_Data_2-Unnamed_6
Caption: Dataset 2
Genes (2195): A2M AADAT AAK1 AAMP ABCA1 ABCA4 ABCB1 ABCB4 ABCC1 ABCC4 ABCC8 ABCC9 ABCD1 ABCG2 ABCG4 ABCG5 ABCG8 ABL1 ACACA ACACB ACAN ACE ACE2 ACHE ACKR3 ACLY ACP3 ACR ACSS2 ACVR1 ACVR2A ACVR2B ACVRL1 ADA ADAM10 ADAM15 ADAM17 ADAM33 ADAM8 ADAM9 ADAMTS1 ADAMTS13 ADAMTS4 ADAMTS5 ADAMTS8 ADCY5 ADCY6 ADCYAP1 ADCYAP1R1 ADGRE5 ADH5 ADIPOQ ADK ADM ADNP ADORA1 ADORA2A ADORA2B ADORA3 ADRA1A ADRA1B ADRA1D ADRA2A ADRA2B ADRA2C ADRB1 ADRB2 ADRB3 AFP AGPAT2 AGRN AGRP AGT AGTR1 AGTR2 AGXT AHCY AHR AIFM1 AIMP2 AKR1B1 AKR1C3 AKT1 AKT2 AKT3 ALAS1 ALB ALCAM ALDH1A1 ALDH2 ALK ALKBH3 ALOX12 ALOX15 ALOX5 ALOX5AP ALPL ALPP AMD1 AMHR2 AMOT AMPD1 AMY2A ANG ANGPT1 ANGPT2 ANGPTL3 ANGPTL4 ANPEP ANTXR1 ANXA1 ANXA5 AOC3 APCS APEX1 APH1A APLN APOA1 APOA2 APOA4 APOB APOBEC3B APOBEC3G APOBEC4 APOC3 APOE APOF APP AQP1 AQP2 AR AREG ARF6 ARG1 ARG2 ARNT ARSA ARSB ASAH1 ASGR1 ASIC1 ASIC3 ASL ASPH ASS1 ATAD2 ATF4 ATF5 ATIC ATM ATOH1 ATP1A1 ATP2A2 ATP4A ATP5F1D ATP5F1E ATP6AP2 ATP7B ATR ATXN2 AURKA AURKB AURKC AVP AVPR1A AVPR1B AVPR2 AXL B2M B4GALT2 BACE1 BACE2 BACH1 BAG3 BAK1 BAX BBOX1 BCAP31 BCAT1 BCAT2 BCHE BCKDK BCL2 BCL2L1 BCL3 BCL6 BCL9 BCR BDKRB1 BDKRB2 BEST1 BGLAP BGN BIRC2 BIRC3 BIRC5 BMI1 BMP1 BMP10 BMP2 BMP4 BMP6 BMP7 BMPR1A BMX BPI BRAF BRCA1 BRCA2 BRD1 BRD3 BRD4 BRDT BRINP1 BRPF1 BRS3 BSCL2 BSG BST1 BST2 BTK BTLA BUB1 C1S C3 C3AR1 C5 C5AR1 C6 C9 C9orf72 CA12 CA2 CA9 CACNA1A CACNA1B CACNA1C CACNA1D CACNA1E CACNA1G CACNA1H CACNA2D1 CACNA2D2 CACNB3 CACNG8 CAD CALCA CALCR CALCRL CALM1 CALR CAPN1 CAPN2 CAPRIN1 CARD16 CASP1 CASP2 CASP3 CASP6 CASP8 CASP9 CASQ2 CASR CAT CBL CBLB CBS CCK CCKAR CCKBR CCL11 CCL14 CCL16 CCL17 CCL19 CCL2 CCL20 CCL21 CCL22 CCL23 CCL24 CCL3 CCL4 CCL5 CCN1 CCN2 CCN4 CCNA2 CCNB1 CCND1 CCNE1 CCNE2 CCNG1 CCR1 CCR10 CCR2 CCR3 CCR4 CCR5 CCR6 CCR7 CCR8 CCR9 CD14 CD151 CD160 CD163 CD19 CD1D CD2 CD200 CD200R1 CD209 CD22 CD24 CD248 CD27 CD274 CD276 CD28 CD300LB CD300LF CD300LG CD320 CD33 CD34 CD36 CD37 CD38 CD3E CD4 CD40 CD40LG CD44 CD46 CD47 CD48 CD5 CD52 CD55 CD58 CD59 CD6 CD63 CD7 CD70 CD72 CD74 CD79B CD80 CD81 CD83 CD86 CD8A CD9 CD99 CDA CDC25A CDC25B CDC25C CDC7 CDCP1 CDH1 CDH11 CDH2 CDH3 CDH5 CDH6 CDK1 CDK12 CDK13 CDK19 CDK2 CDK4 CDK5 CDK6 CDK7 CDK8 CDK9 CDKN1A CDKN1B CDKN2A CDKN2B CDKN2C CDNF CEACAM1 CEACAM5 CEACAM6 CEBPA CEBPB CEL CELA1 CELA3B CENPE CEP290 CERK CERT1 CES2 CETP CFD CFH CFLAR CFTR CGB3 CHAT CHD7 CHDH CHEK1 CHEK2 CHIA CHKA CHM CHRM1 CHRM2 CHRM3 CHRM4 CHRNA3 CHRNA4 CHRNA6 CHRNA7 CHRNB2 CHRNB4 CIB1 CIITA CLCA1 CLCN2 CLDN18 CLDN2 CLDN3 CLDN4 CLDN6 CLEC12A CLEC14A CLEC4C CLEC4M CLEC7A CLEC9A CLIP1 CLK2 CLU CMA1 CMKLR1 CNDP1 CNGA3 CNGB3 CNR1 CNR2 CNTFR COL18A1 COL1A1 COL2A1 COL3A1 COL4A1 COL4A3 COL4A5 COL5A1 COL7A1 COMT COPS5 COPZ1 COQ7 CPB2 CPS1 CPT1A CPT2 CR1 CRAT CRBN CREB1 CREBBP CRHBP CRHR1 CRHR2 CRIPTO CRP CSF1 CSF1R CSF2 CSF2RA CSF2RB CSF3 CSF3R CSNK1A1 CSNK1D CSNK1E CSNK1G1 CSNK1G2 CSNK1G3 CSNK2A1 CSPG4 CTAG1B CTF1 CTLA4 CTNNB1 CTPS1 CTSB CTSC CTSD CTSF CTSG CTSH CTSK CTSL CTSS CTSV CUBN CX3CL1 CXCL10 CXCL12 CXCL13 CXCL16 CXCL8 CXCL9 CXCR1 CXCR2 CXCR3 CXCR4 CXCR5 CXCR6 CYBA CYBB CYP11B1 CYP11B2 CYP17A1 CYP19A1 CYP1A1 CYP1A2 CYP1B1 CYP24A1 CYP26A1 CYP27B1 CYP2A6 CYP2B6 CYP2C8 CYP2E1 CYP3A4 CYP46A1 CYP51A1 CYP7A1 CYP7B1 CYSLTR1 CYSLTR2 DAG1 DAO DBH DCC DCK DCLK1 DCLRE1C DCN DCPS DCT DDC DDIT4 DDR2 DDX5 DEAF1 DEFB1 DGAT1 DGAT2 DHFR DHODH DHPS DIABLO DICER1 DIO1 DIO3 DKK1 DKK2 DKK3 DLC1 DLG4 DLK1 DLL3 DLL4 DMD DMPK DNASE1 DNM2 DNMT1 DOT1L DPEP3 DPP4 DPP8 DPP9 DPY30 DPYD DPYSL2 DRD1 DRD2 DRD3 DRD4 DRD5 DSG1 DSG3 DUSP1 DUSP22 DUT DYRK1A DYRK1B DYRK3 DYSF E2F1 EAF2 EBI3 EBP ECE1 EDA EDIL3 EDN1 EDNRA EDNRB EED EEF1A1 EEF2 EEF2K EFNB2 EGF EGFL6 EGFL7 EGFR EGLN1 EGLN2 EGLN3 EGR1 EHMT1 EIF2AK2 EIF2AK3 EIF2S1 EIF4A3 EIF4E EIF4G1 EIF5A ELAC2 ELANE ELAVL1 ELN ELOVL6 ELP1 EMP2 EN2 ENAH ENG ENOX2 ENPEP ENPP1 ENPP2 ENPP3 ENTPD1 EP300 EPAS1 EPCAM EPHA1 EPHA2 EPHA3 EPHA4 EPHB4 EPHX2 EPO EPOR ERBB2 ERBB3 ERBB4 ERCC1 ERN1 ERVW-1 ESR1 ESR2 ESRRA ESRRB ESRRG EWSR1 EXOG EZH1 EZH2 F10 F11 F11R F12 F13A1 F2 F2R F2RL1 F2RL3 F3 F5 F7 F8 F9 FAAH FABP1 FABP4 FABP5 FADS1 FAH FANCC FAP FAS FASLG FASN FBP1 FBXO3 FCAR FCER2 FCGR1A FCGR2A FCGR2B FCGR3A FCGR3B FCGRT FCRL5 FDFT1 FFAR1 FFAR2 FFAR4 FGA FGB FGF1 FGF18 FGF2 FGF20 FGF21 FGF23 FGF4 FGF5 FGF8 FGFR1 FGFR2 FGFR3 FGFR4 FGFRL1 FGG FGL2 FGR FKBP1A FKBP4 FKBP8 FLI1 FLT1 FLT3 FLT3LG FLT4 FN1 FNTA FOLH1 FOLR1 FOXA1 FOXO1 FOXP3 FPR2 FRMD4A FSHR FST FSTL1 FURIN FXN FXYD5 FYN FZD7 G6PC1 G6PD GAA GAB1 GABRA1 GABRA2 GABRA3 GABRA4 GABRA5 GABRB2 GABRB3 GABRD GABRG2 GAD1 GAD2 GADD45A GADD45B GALC GALNS GALR1 GALR2 GALR3 GAPDH GART GAS6 GAST GATA3 GBA1 GBP1 GCG GCGR GCH1 GCK GCKR GCNT1 GDF1 GDF15 GDF2 GDF5 GDNF GFRA1 GFRA3 GFRAL GH1 GHR GHRH GHRHR GHRL GHSR GIP GIPR GLA GLB1 GLG1 GLI1 GLI2 GLO1 GLP1R GLP2R GLS GLUD1 GMFB GNAQ GNE GNRH1 GNRHR GP1BA GP6 GPA33 GPAM GPBAR1 GPC1 GPC3 GPNMB GPR101 GPR119 GPR132 GPR139 GPR142 GPR146 GPR151 GPR153 GPR161 GPR17 GPR171 GPR174 GPR176 GPR183 GPR3 GPR35 GPR39 GPR4 GPR52 GPR55 GPR61 GPR82 GPR84 GPR88 GPX7 GRAP GRB2 GRIA1 GRIK1 GRIN1 GRIN2A GRIN2B GRIN2C GRIN2D GRK2 GRM1 GRM2 GRM3 GRM4 GRM5 GRM7 GRN GRP GRPR GSAP GSK3A GSK3B GSN GSTA1 GSTP1 GUCA2B GUCY2C GUSB GYS2 GZMB HAAO HAMP HAO1 HAO2 HARS1 HAS2 HASPIN HAVCR1 HAVCR2 HBB HBEGF HCAR2 HCAR3 HCK HCN1 HCN2 HCN3 HCN4 HCRTR1 HCRTR2 HDAC1 HDAC10 HDAC11 HDAC2 HDAC3 HDAC4 HDAC6 HDAC8 HDC HDGFL3 HEXA HEXB HGF HIF1A HJV HK2 HLCS HMBS HMGA1 HMGB1 HMGCR HMMR HMOX1 HNF4A HPD HPGD HPGDS HPN HPRT1 HPSE HR HRAS HRH1 HRH2 HRH3 HRH4 HSD11B1 HSD11B2 HSD17B1 HSD17B2 HSD17B3 HSD3B2 HSF1 HSP90AA1 HSP90B1 HSPA5 HSPA8 HSPB1 HSPB8 HSPD1 HSPE1 HSPG2 HTN3 HTR1A HTR1B HTR1D HTR1F HTR2A HTR2B HTR2C HTR3A HTR4 HTR5A HTR6 HTR7 HTT HYAL1 IAPP ICAM1 ICAM3 ICAM5 ICMT ICOS ICOSLG ID1 ID3 ID4 IDH1 IDH2 IDO1 IDS IDUA IFIH1 IFNA1 IFNA2 IFNAR1 IFNAR2 IFNB1 IFNG IFNGR1 IFNLR1 IFNW1 IGF1 IGF1R IGF2 IGF2R IGFBP2 IGFBP3 IGFBP5 IKBKB IKBKE IL10 IL10RA IL11RA IL12A IL12B IL12RB1 IL12RB2 IL13 IL13RA1 IL13RA2 IL15 IL15RA IL16 IL17A IL17C IL17F IL17RA IL17RB IL17RC IL18 IL18R1 IL1A IL1B IL1R1 IL1R2 IL1RAP IL1RN IL2 IL20 IL21 IL21R IL22RA1 IL23A IL23R IL24 IL25 IL27 IL2RA IL2RB IL2RG IL3 IL31 IL33 IL33R IL36R IL37 IL3RA IL4 IL4R IL5 IL5RA IL6 IL6R IL7 IL7R IL9 IL9R ILK IMPA1 IMPDH1 IMPDH2 INHBA INHBC INPP5D INS INSR IRAK1 IRAK4 IRF4 IRS1 IRS2 ITGA1 ITGA10 ITGA11 ITGA2 ITGA2B ITGA3 ITGA4 ITGA5 ITGA6 ITGA7 ITGA8 ITGA9 ITGAD ITGAE ITGAL ITGAM ITGAV ITGAX ITGB1 ITGB1BP2 ITGB2 ITGB3 ITGB4 ITGB5 ITGB6 ITGB7 ITK ITM2B JAG1 JAG2 JAK1 JAK2 JAK3 JUN JUND KARS1 KCNA1 KCNA2 KCNA3 KCNA5 KCND2 KCND3 KCNH2 KCNH3 KCNIP3 KCNJ1 KCNJ11 KCNJ13 KCNJ2 KCNJ3 KCNJ5 KCNJ8 KCNK18 KCNK2 KCNK9 KCNMA1 KCNMB1 KCNN2 KCNN3 KCNN4 KCNQ1 KCNQ2 KCNQ3 KCNQ4 KCNQ5 KDM1A KDM5A KDM5B KDM6B KDR KHK KIF11 KIR2DL1 KIR2DL3 KIR3DL2 KISS1R KIT KLB KLF4 KLF5 KLK1 KLK14 KLK2 KLK3 KLK5 KLK7 KLKB1 KLRB1 KLRC1 KLRK1 KMO KMT2A KNG1 KPNB1 KRAS KRT1 KRT10 KRT14 KRT19 KRT6A KRT8 KSR1 KYNU L1CAM LAG3 LAMB3 LAMC2 LAMP1 LANCL2 LAP3 LAT LATS1 LATS2 LCAT LCK LDHA LDLR LECT2 LEF1 LEP LEPR LGALS1 LGALS2 LGALS3 LGALS3BP LGALS9 LGR5 LGR6 LHCGR LIFR LILRA4 LILRB3 LILRB4 LIMK1 LIMK2 LINGO1 LIPA LIPE LIPF LNPEP LOX LOXL2 LOXL3 LOXL4 LPA LPAR1 LPAR2 LPAR3 LPAR5 LPL LRG1 LRP1 LRP2 LRP4 LRP5 LRP6 LRRC15 LRRC32 LRRK2 LSS LTA4H LTB4R LTBP4 LTBR LTC4S LTF LY6E LY75 LYN LYPD3 LYZ MADCAM1 MAF MAG MAGEA1 MAGEA3 MAGEA4 MALT1 MAN2B1 MANF MAOA MAOB MAP2 MAP2K1 MAP2K2 MAP2K3 MAP2K4 MAP2K5 MAP2K6 MAP2K7 MAP3K1 MAP3K11 MAP3K12 MAP3K19 MAP3K5 MAP3K7 MAP3K8 MAP4K4 MAPK1 MAPK10 MAPK11 MAPK14 MAPK3 MAPK7 MAPK8 MAPK8IP1 MAPK9 MAPKAPK2 MAPKAPK5 MAPT MARCKS MAS1 MASP1 MASP2 MAT2A MAX MBD2 MBL2 MBOAT4 MBP MC1R MC2R MC3R MC4R MC5R MCAM MCC MCHR1 MCL1 MCOLN1 MCU MDK MDM2 MDM4 MECOM MELK MELTF MEN1 MEOX2 MERTK MET METAP1 METAP2 MFGE8 MGLL MGMT MIA MIEN1 MIF MIOX MITF MKI67 MKNK1 MKNK2 MLANA MLNR MLYCD MME MMEL1 MMP1 MMP10 MMP11 MMP12 MMP13 MMP14 MMP2 MMP3 MMP7 MMP8 MMP9 MOGAT2 MOGS MOSPD2 MPL MPO MRC1 MRGPRD MRGPRE MRGPRX1 MS4A1 MSLN MST1R MSTN MT-ND2 MT-ND4 MTAP MTF1 MTM1 MTMR14 MTNR1A MTNR1B MTOR MTTP MTX3 MUC1 MUC16 MUSK MXD1 MYB MYC MYCN MYD88 MYLIP MYLK MYO7A NAGLU NAIP NAMPT NANS NCAM1 NCEH1 NCF1 NCOA3 NCOR2 NCR1 NCR3LG1 NECTIN1 NECTIN4 NEDD4 NEK3 NELL1 NFATC1 NFE2L2 NFKB1 NFKBIA NGF NGFR NGLY1 NISCH NKX3-1 NLE1 NLN NLRP3 NMBR NME1 NMUR1 NMUR2 NOD2 NOG NOP2 NOS1 NOS2 NOS3 NOTCH1 NOTCH2 NOTCH3 NOTUM NOX1 NOX4 NPBWR1 NPC1L1 NPFFR2 NPHS1 NPM1 NPR1 NPR2 NPR3 NPRL2 NPSR1 NPY NPY1R NPY2R NPY4R NPY5R NQO1 NR1H2 NR1H3 NR1H4 NR2F6 NR3C1 NR3C2 NR4A1 NR4A2 NR5A1 NRAS NRG1 NRG2 NRIP1 NRP1 NRTN NSD2 NSUN2 NT5E NTHL1 NTN1 NTRK1 NTRK2 NTRK3 NTSR1 NUAK1 NUCLEOLIN NUDT1 NUP85 NXNL1 OAT OCM ODC1 OGA OGDH OGFR OLIG2 OLR1 OPRD1 OPRK1 OPRL1 OPRM1 ORAI1 OSM OSTN OTC OXTR P2RX2 P2RX3 P2RX4 P2RX7 P2RY1 P2RY12 P2RY13 P2RY14 P2RY2 P2RY6 P4HA1 P4HTM PABPN1 PADI4 PAGE4 PAH PAICS PAK1 PAK4 PAOX PARG PARK7 PARL PARP1 PARP2 PARP6 PASD1 PAX2 PAX4 PAX6 PBK PCK1 PCNA PCSK6 PCSK9 PDCD1 PDCD1LG2 PDE10A PDE11A PDE1A PDE2A PDE3A PDE4A PDE4B PDE4C PDE4D PDE5A PDE7A PDE7B PDE8B PDE9A PDGFA PDGFB PDGFD PDGFRA PDGFRB PDHA1 PDK1 PDPK1 PDX1 PDYN PECAM1 PELI1 PF4 PFKFB3 PGAP2 PGF PGR PGRMC1 PHB1 PHEX PI3 PI4KA PI4KB PIGR PIK3C3 PIK3CA PIK3CB PIK3CD PIK3CG PIKFYVE PIM1 PIM2 PIM3 PIN1 PINK1 PIP4K2A PIP4K2B PKD2 PKLR PKM PKN1 PKN3 PLA2G10 PLA2G1B PLA2G2A PLA2G4A PLA2G6 PLA2G7 PLAAT4 PLAC1 PLAT PLAU PLAUR PLEC PLG PLIN3 PLK1 PLK2 PLK3 PLK4 PLN PLOD1 PLXDC1 PMEL PNLIP PNMT PNP POLA1 POLB POLQ POM121 POMC PON1 PORCN POSTN PPAN PPARA PPARD PPARG PPARGC1B PPBP PPIA PPIB PPID PPM1D PPP1R15A PPP2CA PPP5C PPT1 PRAME PRCP PREP PRF1 PRG2 PRKAA1 PRKACA PRKAG3 PRKAR1A PRKCA PRKCB PRKCD PRKCE PRKCG PRKCH PRKCI PRKCQ PRKCZ PRKD1 PRKD2 PRKDC PRKG1 PRKN PRLHR PRLR PRMT1 PRMT5 PRMT6 PRNP PROC PROK1 PROK2 PROKR1 PROM1 PROS1 PRSS12 PRSS50 PRTN3 PSCA PSEN1 PSEN2 PSENEN PSIP1 PSMD10 PTAFR PTCH1 PTEN PTGDR PTGDR2 PTGDS PTGER1 PTGER2 PTGER3 PTGER4 PTGES PTGFR PTGIR PTGS1 PTGS2 PTH PTH1R PTHLH PTK2 PTK6 PTK7 PTMA PTN PTP4A3 PTPN1 PTPN11 PTPN6 PTPRC PTPRF PTPRG PTPRJ PTPRZ1 PVR PVRIG PYGL PYGO1 PYY QPCT RAC1 RACK1 RAD51 RAF1 RALBP1 RAMP1 RAPGEF3 RAPGEF4 RARA RARB RARG RARRES2 RASSF1 RB1 RBBP9 RBP4 REG3A REL RELA RELN REN REST RET RGMA RHD RHOA RHOC RIGI RIPK1 RIPK2 RIPK3 RLBP1 RLN1 RNASE2 RNASE3 RNASEL RNPEP ROBO1 ROBO4 ROCK1 ROCK2 ROR1 RORA RORC ROS1 RPA1 RPE65 RPGRIP1 RPS10 RPS25 RPS6KA2 RPS6KA4 RPS6KA5 RPS6KB1 RRM1 RRM2 RS1 RSPO1 RSPO3 RTN4 RUNX2 RUNX3 RXFP1 RXFP2 RXRA RXRG RYK RYR1 RYR2 S100A10 S100A4 S100A7 S100A9 S100P S1PR1 S1PR2 S1PR3 S1PR4 S1PR5 SAG SARM1 SAT1 SCAP SCARB1 SCD SCGB1A1 SCGB2A2 SCN10A SCN1A SCN3A SCN5A SCN8A SCN9A SCNN1A SCTR SDC1 SELE SELENOS SELL SELP SELPLG SEMA3A SEMA3E SEMA4D SERPINA1 SERPINA4 SERPINB2 SERPINC1 SERPINE1 SERPINE2 SERPINF1 SERPINF2 SERPING1 SERPINH1 SF3B1 SFRP1 SFRP2 SGIP1 SGK1 SGMS1 SGPL1 SGSH SH3RF1 SHC1 SHH SHMT2 SI SIGLEC15 SIGLEC8 SIGMAR1 SIK2 SIM2 SIRPA SIRT1 SIRT2 SIRT6 SLAMF6 SLAMF7 SLC10A2 SLC11A2 SLC12A1 SLC12A2 SLC12A3 SLC12A5 SLC13A5 SLC16A1 SLC18A2 SLC19A1 SLC1A1 SLC1A2 SLC1A5 SLC22A12 SLC25A10 SLC25A4 SLC27A4 SLC28A2 SLC2A1 SLC2A4 SLC2A8 SLC2A9 SLC30A8 SLC34A2 SLC34A3 SLC40A1 SLC52A2 SLC5A1 SLC5A2 SLC5A5 SLC6A1 SLC6A11 SLC6A2 SLC6A3 SLC6A4 SLC6A5 SLC6A7 SLC6A9 SLC7A10 SLC7A11 SLC7A5 SLC8A1 SLC9A1 SLC9A3 SLITRK6 SLPI SLURP1 SMAD7 SMARCA2 SMN1 SMN2 SMO SMPD1 SMURF2 SMYD2 SMYD3 SNCA SND1 SNRNP70 SOAT1 SOCS1 SOCS2 SOCS3 SOCS5 SOCS6 SOCS7 SOD1 SOD2 SOD3 SORD SORT1 SOS1 SOST SP1 SPG7 SPHK1 SPHK2 SPINK1 SPINK5 SPINT1 SPINT2 SPN SPON1 SPP1 SPR SQLE SQSTM1 SRC SRD5A1 SRD5A2 SREBF1 SREBF2 SRPK1 SRR SSTR1 SSTR2 SSTR3 SSTR4 SSTR5 ST13 ST14 STAB1 STAT1 STAT3 STAT4 STAT6 STEAP1 STEAP3 STING1 STK4 STMN1 STS SUCNR1 SULT1E1 SUMF1 SUMO1 SV2A SYK SYVN1 TAAR1 TACC3 TACR1 TACR2 TACR3 TACSTD2 TARDBP TBK1 TBXA2R TBXAS1 TCF4 TCIRG1 TCN2 TDO2 TDP1 TEAD1 TEK TENM1 TERF1 TERT TFF1 TFF3 TFPI TFRC TGFA TGFB1 TGFB2 TGFB3 TGFBR1 TGFBR2 TGFBR3 TGM2 TH THBD THBS1 THPO THRA THRB TIE1 TIGIT TIMP1 TIMP2 TIMP3 TIMP4 TKT TLR1 TLR2 TLR3 TLR4 TLR5 TLR6 TLR7 TLR8 TLR9 TM4SF1 TMEFF2 TMPRSS15 TMPRSS2 TMPRSS6 TMSB4X TNC TNFAIP6 TNFAIP8 TNFRSF10A TNFRSF10B TNFRSF11A TNFRSF11B TNFRSF12A TNFRSF13B TNFRSF13C TNFRSF14 TNFRSF17 TNFRSF18 TNFRSF1A TNFRSF21 TNFRSF25 TNFRSF4 TNFRSF8 TNFRSF9 TNFSF10 TNFSF11 TNFSF13 TNFSF13B TNFSF14 TNFSF15 TNFSF4 TNFSF8 TNIK TNK2 TNKS TNKS2 TNNC1 TNNI3K TNPO1 TOP1 TOP2A TOP2B TOR1A TP53 TPBG TPH1 TPM3 TPO TPP1 TPP2 TPSAB1 TRAF6 TRAP1 TREM1 TREM2 TRHR TRIB3 TRIM24 TRIM37 TRIM63 TRPA1 TRPC4 TRPC5 TRPC6 TRPM7 TRPM8 TRPV1 TRPV3 TRPV4 TRPV6 TSG101 TSHR TSLP TSPO TTBK1 TTK TTR TUB TUBB3 TULP1 TULP2 TUSC2 TXK TXN TXNIP TYK2 TYMP TYMS TYR TYRO3 TYRP1 UBA1 UBA3 UBA6 UBE3A UCHL1 UCHL5 UCN3 UCP2 UGCG UHRF1 ULK1 UMPS UPK1A UPK1B UPK2 UPP1 USH2A USP14 USP15 USP19 USP21 USP28 USP30 USP33 USP34 USP47 USP7 USP8 USP9X UTRN UTS2R UVRAG VASH1 VAT1 VCAM1 VCP VDAC2 VDAC3 VDR VEGFA VEGFB VEGFC VEGFD VIM VIP VIPR1 VIPR2 VKORC1 VLDLR VSIG1 VSIR VTCN1 VTN VWF WAS WDR5 WEE1 WFDC1 WNT5A WRN WT1 WWTR1 XAF1 XCL1 XDH XIAP XPA XPO1 YAP1 YBX1 YES1 YME1L1 YWHAG YWHAH ZAP70 ZBTB17 ZNF143 ZP3 ZYX
